Paper: PMC10870039 (part 5 of 7)
Gene lists read by software from the paper's tables and supplementary files (Rummagene). Names were converted to human gene symbols, whatever the organism studied; row order is not kept.

Column: ADVS-11-2307554-s006.xlsx-Table_7-Unnamed_6
Genes (445): ABLIM2 LONRF2 DACH1 TRIM24 NF1 CCKBR C2CD4B ZC3H10 SNPH ZNF395 CLDN10 OGA HAP1 ECEL1 DLGAP1 UGT8 BMERB1 CLDN9 IHH MCRIP1 SORCS3 RDH5 AMIGO3 NEU4 ELFN1 TAFA5 SLC13A5 MOGAT3 TRIM67 SLC47A1 IGIP RET CLDN3 PGBD2 TMSB15A LFNG APOC2 DNASE1L2 KIF7 FGG ST3GAL3 SLC8A3 PIPOX TMEM170B GASK1A DNAH1 RBM11 PDZD2 FTCD FBP1 XPNPEP2 PBLD ATP2A1 APOB TRPV1 SLC51A PPM1L SLC16A14 OPRK1 BMP8A PRRT2 OGDHL PACSIN1 SLC15A1 ENO2 GPRIN3 KCNJ6 ACSM2B GSDMB CASZ1 RCAN2 SLC30A10 CA4 SLC17A1 RIMS4 ENPP5 FGA CAMK2B PTPN5 NR1I3 RASSF5 TIPE3 MAMLD1 SYT9 PI15 CDH7 ATP8A1 NUP210 ABCG8 KIF5C BSND SUSD2 TNN ZNF844 SSTR1 FPGT NBEA EPHX4 MOXD1 SCG3 PCK1 NEB ITIH4 GPAM CHST8 CSPG5 VTCN1 PGAM2 SCARF2 BACC1 SYT7 MOGAT2 SHQ1 KCND3 KLF2 LARGE2 MAOB FTL CNTN3 GP5 TMEM176B CYP27A1 CAMK2N2 GNAO1 ANKRD24 XCR1 TRIM73 H2BC6 TMEM8B GPD1 KLHL32 COL28A1 ST8SIA2 CHST13 GALNT16 H4C15 SEMA3B TRH C6 BTN3A3 CCDC183 MS4A10 AJM1 PPDPF SOX13 P4HTM LEAP2 GABBR2 REEP6 P3R3URF-PIK3R3 QRICH2 PCDH17 ST8SIA3 CYP2U1 PRRT3 WT1 ARMH4 YPEL1 MAFB ASS1 FMO5 CPN2 KLHDC9 COL11A2 GSTA1 PROZ LHPP LCORL FAM222A PHGR1 CPB2 FHDC1 ALDH5A1 TXNIP NOVA1 PPP2R2C SERPINF2 DRD2 CYP46A1 GNAZ GCAT TMEM169 CADPS GBA3 PGBD5 EPHA6 CCDC17 CLDN14 PLG GALNT17 TSPAN33 ATP1A3 TMEM200A NKX1-2 GPM6B DCXR ATP6V1G2 SLC38A3 AMN KIF15 SLC35F1 SLC13A2 NPTX2 NR4A3 ACSL1 ACE APOA5 PPM1E SERPINA7 TMEM176A POU3F2 ST6GAL2 TCF21 FBXL20 ABCA5 VWA5B2 DPYS C3 ZSWIM5 ARK2C BBLN ACAN SPEF2 SLC30A2 FAM20C ADSS1 BRI3BP TCEAL5 CPT1A OXER1 ARG1 COA1 ADAM23 CRYL1 APOA4 SLC6A3 CDKN2C DLX4 NFASC CTRC CLYBL FARP2 SELL DDC ZMYND15 NPTXR EBF3 SLC22A17 G0S2 BRINP1 EPHA10 SLC16A9 CTNND2 GABRQ TMPRSS6 GPR50 CYS1 CILP2 SLC43A1 GPR153 NAP1L2 CEP97 TTR GSTA2 EFR3B GIPC2 AGXT JMY ARRDC4 HMGN2 ACSL5 BMF NUSAP1 AMER3 MACROD1 CXCL16 ABCG5 TAC1 OR51E2 NAP1L3 PNMA2 HPR ALDH1L1 THUMPD2 SORCS2 PPP4R4 SUSD4 FNDC10 ZDHHC11B FGB RASD1 FAM20A ATOH7 SAMD11 DCHS2 VCAM1 ADAMTS16 FAHD2B NPL NOD1 CDAN1 ARHGEF6 CARMIL3 DUSP9 LIMCH1 MST1 GJA3 EFCAB8 XK SLC5A5 RUNDC3A DUSP15 RXRG ADAM8 ADGRD1 CACNA1B SLC9A9 MLXIPL ITGA7 SERPINA11 CA12 CACNA1E ABTB3 FNDC5 GNG13 SARDH CHRNA5 PDX1 ANKS4B GPR27 SLAIN1 TNFRSF9 IZUMO4 PRR18 KCNH6 XKR4 NCAM2 STK33 C20orf204 ID4 WNT6 POGLUT2 SERPIND1 TF SLC39A5 TST GP2 TMEM130 CSAD STOX1 ACSM2A GXYLT2 SEZ6L2 RNF150 F10 NTN1 SCG5 RBP2 SLC43A2 HRK PYGM GC GAS1 BNIP5 GALNT12 DGAT2 TMEM178B SH3GL2 CXXC4 ILDR1 OXCT1 FABP1 STARD5 RHBG TMEM179 ETNK2 SCN7A LRFN5 GLYATL2 SLC10A1 ZNF540 INA DOK6 SEMA3F PLA2G7 UBE2QL1 CYP8B1 TMEM132B CR2 BMP8B TOP2A SOWAHA SMO BEX5 KCND1 SLC27A6 ANOS1 HMGB2 TPPP LGI2 MTMR7 TNFSF4 SEMA4F ALMS1 UNC5D TBC1D31 ELOVL4 NRG2 BBS1 CCNE2 CYP19A1 RIMKLA SIX4 TNFRSF11A APOC3 SCUBE2 THEMIS2 CELSR3 TSTD1 HLA-DMB MYH6 SERPINA6 SAP25 TPCN1 HSD17B8 DHRS2 PODXL2 GAS2L3 HS6ST3 RBP5 CDX2 PCBP3 GPR101 KCNK13 IL11RA ABCG1 ENTREP2 CAPS IRX2 IQSEC3 NMNAT2 SIDT1 MXD3 STAR BSN

Column: ADVS-11-2307554-s006.xlsx-Table_7-Unnamed_7
Genes (444): STK33 ID4 STOX1 BBS1 HMGN2 SYT9 ENO2 FNDC5 SLC38A3 SLC15A1 IRX2 CACNA1B CEP97 ATP8A1 GABRQ RHBG ANKS4B GPD1 CYP19A1 TMPRSS6 MST1 KCNH6 CTRC SLC27A6 ENTREP2 RASD1 SSTR1 DUSP9 CHST13 KIF5C SHQ1 ADSS1 TMEM169 GPM6B FGB TRIM24 ABCG5 SELL SLC10A1 C6 ATOH7 GNAO1 CDH7 CPN2 RBM11 DCXR LARGE2 SCARF2 TMEM176B NEU4 ALMS1 BBLN PGBD2 ACSM2B TPCN1 SIDT1 NOD1 ZMYND15 CARMIL3 PPM1E REEP6 PGAM2 CAMK2B COA1 SLC13A5 H4C15 DNASE1L2 MOGAT3 EPHX4 SOX13 ELOVL4 FTL GASK1A QRICH2 SLC8A3 MOGAT2 PLA2G7 G0S2 OGA RET C20orf204 VTCN1 OR51E2 TOP2A INA FHDC1 ABLIM2 PBLD PRRT3 SERPINA6 CA12 GPR27 PROZ ALDH5A1 BSND MAMLD1 ATP1A3 SEMA4F SLC39A5 MS4A10 NEB MOXD1 ATP6V1G2 HAP1 CYP8B1 TNFRSF11A BMERB1 DNAH1 GSTA2 SLC43A1 ABCG1 BSN PODXL2 PLG PHGR1 MEF2B CPT1A WT1 SOWAHA IZUMO4 PTPN5 XKR4 CASZ1 F10 CSAD SEZ6L2 TAFA5 C2CD4B OXER1 TRPV1 TNN CCDC17 GP5 POU3F2 CELSR3 SH3GL2 TXNIP ACSL5 ILDR1 CCDC183 PRR18 NPTXR ITIH4 SERPINA7 CLDN9 SLC16A9 EBF3 UGT8 PPP4R4 ZSWIM5 PDZD2 SLC35F1 GPR153 DCHS2 TBC1D31 RXRG CILP2 CRYL1 SLC51A LRFN5 DPYS GAS1 CR2 SORCS3 AGXT NF1 RCAN2 P4HTM TMEM178B BMF TPPP ACE ITGA7 SYT7 KIF7 NBEA PNMA2 TMEM170B BRI3BP ST3GAL3 ST6GAL2 APOC2 TMEM179 ACSL1 PPDPF CA4 NUSAP1 ECEL1 OXCT1 TNFRSF9 RIMKLA POGLUT2 EPHA10 BTN3A3 YPEL1 ELFN1 NUP210 GXYLT2 ARMH4 TNFSF4 XPNPEP2 APOC3 XK GSTA1 MXD3 PCBP3 GIPC2 CYS1 NKX1-2 MAOB ARG1 MAFB ZNF395 SLC47A1 ST8SIA2 BNIP5 PACSIN1 RDH5 BMP8A DLX4 SARDH CXCL16 UBE2QL1 SMO FAM20C PPP2R2C FTCD RNF150 ARK2C HSD17B8 TMEM130 SAMD11 ACSM2A PGBD5 CXXC4 ZNF844 SORCS2 NR4A3 ALDH1L1 SCUBE2 KLHDC9 ADGRD1 SERPIND1 GJA3 FAHD2B NFASC FMO5 SEMA3F ANOS1 CAPS NRG2 NPL CHST8 ABTB3 CNTN3 BACC1 DDC GABBR2 GPR101 TTR ANKRD24 FBP1 GCAT ABCA5 FNDC10 DOK6 PDX1 GALNT16 GLYATL2 TRH SEMA3B CYP27A1 XCR1 SUSD4 FABP1 ZC3H10 NCAM2 DRD2 LHPP ADAM8 APOB CDX2 APOA4 LCORL SERPINA11 STARD5 NR1I3 PPM1L SLC5A5 BRINP1 LGI2 TSTD1 ZDHHC11B LIMCH1 KCNJ6 FPGT ENPP5 COL11A2 MACROD1 PRRT2 CDKN2C GBA3 PI15 EFCAB8 GPRIN3 AJM1 KIF15 CCNE2 DHRS2 CLDN14 TRIM73 SLAIN1 CTNND2 AMER3 MCRIP1 GC SLC43A2 FBXL20 VWA5B2 RIMS4 SLC16A14 TSPAN33 TMSB15A APOA5 TMEM176A HMGB2 CHRNA5 RBP5 BEX5 SPEF2 CYP46A1 THEMIS2 ABCG8 ATP2A1 SCG3 C3 CACNA1E NPTX2 PYGM FARP2 PCDH17 GSDMB ETNK2 CPB2 GNAZ OPRK1 ST8SIA3 OGDHL DUSP15 SLC9A9 TAC1 SUSD2 SAP25 GALNT17 NMNAT2 ASS1 WNT6 NOVA1 CLYBL SCG5 CCKBR SLC6A3 HPR IHH KLHL32 JMY DGAT2 AMIGO3 RUNDC3A ACAN EFR3B SLC30A10 FAM222A CAMK2N2 STAR SLC13A2 DLGAP1 TMEM200A TCEAL5 ADAMTS16 KCND1 HLA-DMB TMEM132B KCNK13 MYH6 VCAM1 CSPG5 GPAM IQSEC3 LFNG RBP2 TCF21 FGA RASSF5 ZNF540 TMEM8B GP2 KCND3 CYP2U1 IL11RA TIPE3 COL28A1 KLF2 AMN MTMR7 SNPH NAP1L2 MLXIPL NTN1 BMP8B LEAP2 CLDN3 SLC17A1 LONRF2 EPHA6 FAM20A GAS2L3 UNC5D TF CDAN1 HRK CADPS THUMPD2 GNG13 GALNT12 TRIM67 HS6ST3 SLC30A2 PCK1 SLC22A17 PIPOX SERPINF2 NAP1L3 DACH1 CLDN10 ADAM23 FGG SIX4 SCN7A ARHGEF6 TST IGIP GPR50 ARRDC4

Column: ADVS-11-2307554-s006.xlsx-Table_7-Unnamed_8
Genes (818): TNFSF11 COL3A1 PRRX1 TRPV6 SLA CLDN18 CPM PGAP6 C8A SUSD4 SMTN CTSK PNLIPRP3 SIGLEC11 KCNE2 HOXB5 CHRNA10 CXCL5 MMP9 EDN3 SLC25A37 ENTPD8 ADTRP FLT4 PGR SERINC2 AGFG2 ISLR SLC13A5 LYVE1 GRHL1 NR1D1 ALDH4A1 SRCIN1 DSC3 LRP4 FAM124B DIPK2B CEBPD LPIN1 ACOT7 DGKI ANGPT2 KAZN ATP1B2 SOCS3 PIK3CG CAPN14 CEP85L TMEM37 ZDHHC1 CALHM4 GBGT1 UBD CALCRL ANGPTL1 MAF INHBC TANGO2 SMOC2 MYL7 ABHD6 AMHR2 HSD3B7 RIPOR3 TOX SYNPO NADK2 PRDM6 UAP1L1 DOK6 MPC2 LSP1 HAO2 ENO2 GRIA1 SH2D3C ARL15 SCG2 EPHB6 SUCNR1 GABRG3 PRND OAS3 BCL2L15 SCYL1 DYSF TMEM72 FERMT3 LRRC70 GUCY2C TECPR1 CAMK1 PCDH20 ABHD5 NOS2 RAB11FIP3 PRRT4 MYLIP MYO18B GALNT9 XK TMEM132C KLK13 CASZ1 SLC4A8 ZNF385A GMPR NPPA HAND1 GYPC DNAH8 ADRA2B SLC14A2 GNG11 LGALS2 LAMC3 NTRK2 C1R GPR88 SSTR2 AKR1C2 UPB1 ISM2 BRI3 GPER1 BORCS6 DNHD1 HOXB8 TDRD6 KHDRBS3 PLN DNAH5 NXPH3 SULF1 COL4A4 ATP1B1 ZG16 COQ8A NUPR1 SAA2 CYP3A4 PLGLB1 NGFR GSTM1 KLRG2 LIPH CYP3A7-CYP3A51P CLIP2 TM4SF4 NLRC5 LAIR1 MYL4 APLN C9 TMEM215 GJA4 SPAM1 BAALC STOM CCNJL YBX2 PVR RALYL FOXO1 CLIC6 HMGCS2 DPEP1 CD34 MMP1 TNFAIP3 TBC1D2 SCUBE1 KLK10 FYB2 AMDHD2 GIGYF1 LDLRAP1 IGLON5 FBF1 ERG NUDT22 CPA2 C6 SYNM SERPINA4 MXRA5 PLCXD1 TDO2 MYO18A FMNL3 TENM1 ATXN3 NOD2 TYRP1 CST1 ATP1A2 EQTN TMEM178A MYLK4 SULT1A2 NFKBIA STAP2 SPTA1 PPARGC1A SHISA6 CACNA1D OPRD1 TOR4A CAB39L CORO1A NPAS2 CTSD ZBTB46 GHDC P3H3 LNX1 DEPTOR LPCAT3 CLU ABCA2 MMD TMPRSS4 C2orf72 PCYT2 USH2A NES SPON1 GLUL NOTCH4 HSD11B2 THY1 TNS1 ECH1 MCHR1 CFAP69 STEAP1 GPRASP1 FCGBP TP53INP2 KCNMA1 DECR2 NPY2R TGFBR3 SIGLEC16 BTNL3 C1orf116 ATP12A IQGAP2 COL8A2 FURIN TRPV2 FHOD3 CARHSP1 GABRP FMO2 AMPD3 MINDY4 SLC24A3 GJB2 TMEM119 ITGB6 ADGRF5 RAPGEF5 TMEM51 ACOT11 WIPF1 HP CERS4 BOC JMJD7 NPFFR2 CPEB2 SMOC1 ANKRD33 NR5A2 TMEM86B ENTPD1 FILIP1 SCIN TRIB1 BPIFA2 SLCO3A1 TMED6 TECRL FLT1 CCL2 SLC25A48 LRRC75A HDAC5 PLA2G1B CLMP AQP7 MBL2 VWF APOA2 CAPN12 SLC37A1 PRIMA1 PTX3 ABCG1 FAAH TRIB2 NKX3-1 GALT AADAC SPON2 SERPINF1 GADD45G PTGR1 NR2F1 INPP4B LHFPL2 SMAD9 CYP39A1 NRL CDH20 POPDC1 RFPL2 MYCT1 MAT1A BKGD WNT9B DCN ARHGEF16 CASP4 PDE4D KLHL13 SLC6A12 UNC13C PLSCR5 TCEAL3 GIPC3 CA11 KLHL31 NOS3 CCN4 PHF1 CRB2 FLVCR1 FXYD3 CLEC7A PDE6A IGFBP4 NEURL3 SOWAHA COL26A1 RFTN2 CLDN16 AP5Z1 RAB17 SGK1 AKR7L PLP1 OPLAH COL15A1 C8B IRX3 NPY MSRA USP46 BAHCC1 ABCC6 NKD1 PTN RELL2 CYP3A7 CERS2 CABLES2 PALMD KDR TFAP2C LIX1 KCNK3 FOS CCRL2 ENTREP1 IFI16 MFGE8 SPRY4 SLC22A6 SLC17A2 IGFBP5 RASGEF1B PPP1R1A UNC5C MAFF TLN2 CTSH SLITRK3 PDZK1 PTGS1 OSR1 CHST15 NOVA2 SLC45A3 GCHFR DPP7 PPP1R3F RYR1 RERG PRSS22 DENND2B DIO1 COL23A1 ZNF444 HEY1 ANO9 LUM IRS4 WNK2 SPINK1 SAMD14 ASGR2 MLIP HSPA1B VNN1 KCNE3 FRMD8 RARRES2 IGFBP2 NR1H4 PLAU PREX2 NFKBIZ TFAP2B COLQ TMEM38A MPHOSPH10 TAPBP TP53I11 TTC9 RCAN1 RTL1 FGFR1 CHRD IL4R PLIN2 WNT5A GUSB BIN1 HNF1B RNASE1 RHOJ BCL7A AQP4 BCAM PSMB8 LPIN2 LBP IRF4 ZMIZ1 ADAMTS2 CFAP410 INMT PRODH2 COL4A3 ACAN CDH17 ETNPPL ATP1A4 TMPRSS2 CRACDL IGFBP3 HIPK2 CNTN3 NRDC IL3RA GRIN2A IQCJ-SCHIP1 HRG GAMT PDZK1IP1 SAT2 SOX5 CDHR3 BCO2 CRABP1 AFM USP2 HTR1E LRRC8C SLC19A3 HECW2 PDE3A GPRASP3 TTC39C EDNRA SYNGR1 LHX8 LTBP3 RIPPLY1 CYP1B1 MS4A15 UGT2B11 POSTN RNF208 ART5 CLDN5 POU2F3 HAAO CXCL17 SERPINA5 AKR1C1 KLK6 RGS5 CAMK1G NMUR1 PABPC4L CSF3R PLXNA4 MED12L PIEZO2 SYNDIG1 PRSS12 LYZ CIAO2A THSD7A GPX2 ALDH8A1 LEF1 SLN ANGPTL2 RCSD1 CFH SMPX ADORA2A PGA3 IFITM3 LGSN DBP BCL6 SERPINA3 PCED1B FOXA1 C7 GC SLC5A10 ENG ALOX15 LRRC19 SNX8 CCDC3 SLC25A27 AKR1C3 SYT4 FAM174C PGA4 WDR81 TMEM91 KNG1 TSPAN5 ACTC1 EPAS1 REXO5 SLC9B2 TRAF3IP2 TNXB RHOXF1 CYP3A43 SHC2 FIBIN CX3CL1 CHST12 ZNF521 HSD17B14 RAB27A FOXP4 ELF2 ZNF385D SLC35G1 PLA1A TIE1 RANBP3L RXRA VWC2 FLYWCH2 GYS2 C1QTNF1 IFITM2 KCNQ5 SLC5A3 BDH2 ST6GALNAC5 NXPH2 SHISAL2A GRID2 TLR5 PMEL SI DEPDC7 HHIP PIWIL2 FAM240A CASQ1 CDKN2B BCL3 MGAT5 TFEC GJA5 H2AJ MRPS6 KLK8 CCL26 TRIM50 RSPH1 NRN1 SLC29A1 SLC7A6 TMEM229A VRTN AQP1 PCDHGC4 CYP11A1 DNASE1 SFMBT2 MUC16 IL2RG ST6GALNAC2 HEPACAM2 SOX6 BHLHA15 DCAF8L2 CRYM TLE3 CRABP2 C19orf12 MID1IP1 CSF1 RAMP2 UGT2A3 LRRC4B ANGPTL4 KLHL41 MTUS2 NDST4 RAB15 INSIG2 PDLIM3 CNKSR3 ZBTB7B ELF3 CTHRC1 FMOD F13A1 PENK KYNU FAR2 LAMA4 RAB27B CYP3A5 CAPN8 CA5B WIF1 DHRS9 GPX3 VSIG2 TMEM201 THEM6 SAA1 EMP1 BGN BMP7 SLPI GATA4 COQ10A ITPKB FOXO4 ADGRL1 ANO1 SFRP2 ZNF414 COL5A1 PALS2 CRHBP DHRS3 MYOCD INSIG1 CNNM1 GUCY1A2 AKAIN1 SIM1 GPR160 DNASE1L3 HR SIGIRR CNTNAP1 SLCO2B1 CD177 HTRA1 ST3GAL5 CHI3L1 CLDN2 ANO2 TRIL ANGPTL6 PIM1 AMIGO2 TRIM4 HMOX1 ANKFN1 RASSF5 PRG4 PARVB CDH11 TSKU IL33 RAMP1 OBSL1 PFKFB3 PLAAT4 ZBTB7C CD36 ABCA4 ST3GAL6 NRARP ABTB2 ROBO3 FBLN1 PCSK5 HSD17B2 ADAMTS14 PITPNM2 TCN2 HAPLN1 P2RY2 WNT5B NTN1 GPR4 HHLA2 DNAH2 PRELP ART4 PGA5 ADGRL4 UNC5CL RENBP LBH MYBPC3 SHISA5 MYZAP PANX3 EDNRB PLOD2 VTCN1 ZEB1 CRH CPE IRF9 CXCL2 MMRN1 GRINA SCUBE3 LOXL2 CTRC HSD3B2 GAS7 FXYD2 ADH1B SERTM2 PAPPA IGFBPL1 RSPO3 RAB11FIP4 ILDR2 PIM3 PEBP1 NDRG2 HTR2B SYTL2 NOTUM SFRP1 TYRO3 PTPRB METRNL DNAAF4 PDZRN4 TTYH1 DACH1 FKBP8 GLYCTK GABRA2 RGS16 SHFL BPIFA1 NNAT GBP4 RND2 GPRIN2 KCNJ3 ELP1 CALB1 NFIC LPL GADD45B PTGIS STEAP1B PPP1R14A ICAM1 GLIS2 LY6E AJAP1 TMEM64 CXCL12 SLC6A19 VSIG10 ROBO4 BLNK S100A1 SLC9A7 ADCYAP1R1 CFI TMBIM1 IMPG2 SPNS2 COL25A1 SLC7A4 TGFBI

Column: ADVS-11-2307554-s006.xlsx-Table_7-Unnamed_9
Genes (820): IGFBP3 THEM6 TMEM38A TMPRSS4 LHFPL2 C1R SAT2 UNC5CL TRAF3IP2 UPB1 OPRD1 COL3A1 HDAC5 CDH20 SLC45A3 WDR81 MFGE8 GRID2 TYRP1 SLN ATP12A SH2D3C FBF1 DIO1 FOXP4 ELF3 STEAP1B GPX3 EDNRA NRL RASSF5 CXCL12 FAM124B PTGR1 NPFFR2 MS4A15 AQP1 RXRA AKR1C3 SLC24A3 CA11 RIPPLY1 INSIG2 BTNL3 UNC5C ISM2 WNK2 SLC6A19 GCHFR HMOX1 ABCA2 KLHL31 PDE3A IQGAP2 RAMP2 CORO1A RARRES2 GRHL1 FGFR1 TMEM215 SERPINA3 TTYH1 NES MMP1 CSF1 CYP3A43 ZDHHC1 CHST12 CEBPD CNKSR3 MYLIP GYS2 NRDC IFI16 CRHBP PTGS1 FLT1 UNC13C SLCO2B1 GBGT1 BRI3 NPAS2 ADGRF5 ZNF385A CARHSP1 CCL2 HAPLN1 MYZAP ZMIZ1 PLSCR5 DNAH2 TMEM178A BAALC PTX3 GRIN2A MTUS2 PIWIL2 RAB11FIP3 PRG4 IGFBP4 SGK1 SMAD9 ANGPTL4 ARHGEF16 CAMK1 AMDHD2 DCN SAA2 NTN1 RCAN1 LBP TNS1 AGFG2 CLMP CD36 HAO2 RFPL2 TRPV2 RAMP1 CD177 AFM PENK TECRL PLIN2 AMHR2 ATP1A4 PTN ABHD6 LSP1 SOX5 GPR4 SLC25A27 SPRY4 CX3CL1 LRRC19 TMEM91 SCYL1 LGALS2 PRRX1 NR1D1 PGAP6 FXYD3 FKBP8 SYNPO PREX2 PTGIS IL33 FOXA1 PPP1R1A CLDN2 CD34 PSMB8 RSPH1 PIM3 BOC OPLAH AKR7L SERPINA4 SUCNR1 GATA4 TMEM119 BIN1 STEAP1 BGN PDZRN4 MED12L REXO5 DOK6 CYP3A4 PTPRB ANO9 METRNL TM4SF4 COL5A1 POU2F3 SPAM1 IFITM2 HTRA1 NTRK2 PGA4 TGFBI LAMC3 C8A ZNF521 SERPINA5 ARL15 MMD CTHRC1 SLC7A6 GYPC GLUL ALOX15 SHC2 PDZK1 GHDC NPPA MYBPC3 HRG FAR2 BHLHA15 ACTC1 CNNM1 GIGYF1 AMPD3 H2AJ GADD45G GUCY1A2 CASQ1 WIPF1 IQCJ-SCHIP1 SLC7A4 KDR HECW2 FLVCR1 CXCL17 LTBP3 RANBP3L PITPNM2 BCL2L15 GAMT CALCRL CLDN16 FOXO1 PLAAT4 LIPH ST3GAL5 TMEM201 VTCN1 HSD3B2 KCNE2 KLK8 MYL7 FLT4 IRF4 DNAH8 ELP1 CPM C6 C19orf12 NKX3-1 LRRC75A SPTA1 SPNS2 KLK10 SSTR2 SCUBE3 ABHD5 CTSK PDZK1IP1 DPP7 RAB11FIP4 FRMD8 ABCA4 HTR2B CRYM CCDC3 FIBIN C2orf72 GPR88 KLK6 UAP1L1 GRIA1 MAFF SLC19A3 SOD2 AADAC CEP85L TRIM4 PDE4D SLC35G1 CALB1 CAPN8 BCL3 RTL1 EQTN PLA2G1B GNG11 FAM240A RNF208 TRIM50 SIGLEC11 SLPI MSRA CDHR3 PARVB TBC1D2 CNTN3 PGR SLC25A48 HR GRINA WNT9B RHOXF1 ROBO4 ILDR2 SCG2 SLC37A1 NMUR1 TRPV6 CHRD PLP1 ACOT7 LPL CAPN14 DSC3 TMEM132C NRARP LIX1 SPINK1 TYRO3 XK ZNF385D CST1 FMNL3 COL25A1 SLC25A37 SFRP1 NDST4 RFTN2 ATXN3 SYT4 CTSD SFMBT2 JMJD7 TIE1 SLC5A10 RERG TCN2 DNAAF4 TAPBP IL4R CPE NUPR1 S100A1 SCUBE1 NXPH3 ADAMTS14 PVR NR1H4 STAP2 RASGEF1B RIPOR3 AKAIN1 TP53INP2 ITPKB USP46 RAB27B LGSN NRN1 PALMD INHBC RGS5 FOS CAB39L SMPX PRIMA1 SPON2 CYP39A1 IGFBP5 ATP1A2 CPEB2 PIEZO2 LPIN1 SLC4A8 DNHD1 HP ART4 PANX3 IRX3 ANGPTL1 LEF1 NKD1 COL15A1 CFH MGAT5 BMP7 ST6GALNAC2 ABTB2 SIM1 IFITM3 CLIC6 HHLA2 HSD17B14 TOX CTSH CCL26 ISLR DCAF8L2 TENM1 SIGIRR CLU SLCO3A1 HIPK2 SERPINF1 MLIP ANKRD33 ALDH4A1 RCSD1 ADAMTS2 ANGPTL6 SLC17A2 PCDHGC4 SYTL2 CA5B NOS3 CFAP69 ADGRL4 COL26A1 GPR160 WNT5B MAF LOXL2 SNX8 FAM174C CACNA1D HMGCS2 SI FCGBP TMEM229A PLGLB1 CYP11A1 PFKFB3 GAS7 GJB2 MUC16 POPDC1 RYR1 PDLIM3 GC HTR1E LY6E RELL2 ZBTB7C SHISA6 GABRG3 TMEM51 VSIG2 ADTRP LNX1 TMPRSS2 RAB27A PCYT2 LPIN2 MBL2 FHOD3 HSD3B7 AKR1C1 ADORA2A EPAS1 RAPGEF5 ABCG1 TOR4A PDE6A KHDRBS3 DPEP1 SLC29A1 NXPH2 GJA4 C1QTNF1 BDH2 UGT2A3 CERS4 SLC14A2 DECR2 PLCXD1 CHRNA10 HSD17B2 COQ10A HEPACAM2 C7 RGS16 ZBTB7B CPA2 HAAO PPP1R3F GMPR SAMD14 PRODH2 CAMK1G NDRG2 SFRP2 TECPR1 CRABP1 ANKFN1 MCHR1 HAND1 ANO1 PRSS22 SLC9A7 VSIG10 ALDH8A1 RND2 COL23A1 DNAH5 DIPK2B GIPC3 TMEM86B TANGO2 PIK3CG VRTN KLK13 BAHCC1 MPHOSPH10 UGT2B11 TMBIM1 FXYD2 SAA1 FILIP1 BPIFA1 NR2F1 PCED1B EDN3 KAZN TNFAIP3 SHISA5 NOTCH4 NLRC5 BCL7A SYNGR1 PGA5 IL3RA CASZ1 THSD7A RFLNA RALYL PIM1 ZNF444 HNF1B TSPAN5 KNG1 DYSF KCNK3 ZBTB46 HHIP CRH CXCL2 SYNM DENND2B HSPA1B TLN2 LYZ ZEB1 CRACDL RSPO3 PRND IGFBP2 CNTNAP1 ANGPT2 GPRIN2 ERG CYP1B1 GPRASP3 ECH1 LPCAT3 LYVE1 SLC22A6 GSTM1 NEURL3 DHRS3 MYOCD IGLON5 ENG CLEC7A TNFSF11 FOXO4 GUSB NFIC INPP4B NOS2 INMT ITGB6 TP53I11 PRELP GADD45B PEBP1 SUSD4 GPER1 TFEC SLC9B2 SYNDIG1 FMOD CLIP2 RENBP VWC2 CCNJL TNXB GJA5 FAAH ST3GAL6 NPY2R CALHM4 CIAO2A CCN4 CCRL2 ART5 TMEM37 GPX2 ATP1B1 CDKN2B TLE3 FMO2 SIGLEC16 NUDT22 EPHB6 OBSL1 CYP3A7-CYP3A51P UBD LUM MYL4 POSTN AKR1C2 CASP4 TRIB1 CAPN12 DACH1 PCSK5 CHI3L1 SPON1 GALT MYO18B ENTPD8 LDLRAP1 SLITRK3 VNN1 RNASE1 KLHL13 PMEL COL8A2 INSIG1 RAB17 LRRC70 ZG16 PRRT4 CTRC AQP7 EDNRB TGFBR3 GUCY2C DGKI AP5Z1 ACAN LAIR1 CLDN5 FLYWCH2 NFKBIZ CERS2 SOX6 SERTM2 CDH17 IRF9 KLRG2 PRDM6 IGFBPL1 MRPS6 CLDN18 TFAP2B CYP3A7 SLC5A3 USP2 FURIN LRP4 KCNE3 FBLN1 COQ8A MYCT1 PGA3 USH2A TCEAL3 ADRA2B SOCS3 C1orf116 BPIFA2 IMPG2 OAS3 MXRA5 P2RY2 BCO2 DHRS9 CHST15 LRRC4B ENTREP1 TRIB2 MPC2 HOXB8 ELF2 ADH1B NOTUM TTC39C IL2RG ACOT11 APOA2 CRB2 MID1IP1 TLR5 YBX2 SRCIN1 SHFL LHX8 CABLES2 IRS4 THY1 SULF1 TMEM64 ETNPPL ASGR2 ROBO3 HOXB5 PABPC4L CXCL5 PAK6 NADK2 ANO2 GBP4 MAT1A F13A1 P3H3 ENTPD1 COL4A3 BCAM AMIGO2 DEPDC7 GPRASP1 SHISAL2A PLXNA4 COLQ TDO2 SMTN RHOJ TMEM72 SLC6A12 HSD11B2 ATP1B2 GABRP NR5A2 SERINC2 BCL6 RAB15 ENO2 SMOC1 NGFR GLIS2 DNASE1 LAMA4 PLOD2 PLA1A SOWAHA CSF3R ADCYAP1R1 MYLK4 PAPPA WIF1 NPY SLC13A5 SMOC2 CYP3A5 KCNJ3 GLYCTK DEPTOR NOVA2 HEY1 BORCS6 STOM NOD2 WNT5A ABCC6 CFAP410 PPARGC1A PLN FERMT3 PLAU NNAT GALNT9 TMED6 CDH11 ADGRL1 MINDY4 SCIN BKGD KCNQ5 PNLIPRP3 PRSS12 TDRD6 VWF ZNF414 TRIL AQP4 COL4A4 NFKBIA ICAM1 BLNK ST6GALNAC5 MMP9 GABRA2 PCDH20 LRRC8C CRABP2 C9 EMP1 TFAP2C SULT1A2 TSKU PHF1 APLN MYO18A LBH AJAP1 DNASE1L3 PPP1R14A ANGPTL2 KLHL41 KYNU KCNMA1 FYB2 MMRN1 SLA TTC9 OSR1 CFI C8B DBP

Column: ADVS-11-2307554-s006.xlsx-Table_7-Unnamed_10
Genes (919): SLC35D4 TAF4B BRCC3 RAI2 PLRG1 CCDC191 CEP55 ADAM22 PGBD1 KIF5C ADAM9 XPOT STX8 TUBB6 NKAIN1 SSBP2 MNMIP1 NCAPH KIAA1614 TMEM14B SLC25A24 VAPB CYB5D1 NT5C2 FAM227A NIFK ANKEF1 FECH FOCAD PCTP SLC25A36 NMU DEPDC1 YTHDC2 DUSP11 MTCL2 SKA1 CCNB3 NUF2 MRAS JMY MKX CCDC34 CCDC7 SLC1A4 TMEM87B FSTL1 PHTF2 CENPI CDCA7 TWSG1 ZW10 CARS1 ABCA3 DNA2 NUCB2 SNRNP48 MAGOHB SGTB DMC1 RPAP2 IKBIP PON2 XPR1 TUBB2B MYLK LOC102724560 EIF1AX NOCT ANKIB1 TDRKH USP44 SERPINE1 SLC30A4 HLA-DOA CCDC181 TRIP13 PABPC1L ELOVL7 XKR4 SLC7A2 TERF1 AASS NCR3LG1 API5 SPATA17 VAV2 EFEMP1 FRMD6 AP3S1 ALDH1L2 VLDLR HSP90B1 DOCK11 HMGN2 GALNT13 SCEL ICA1 MTMR7 UGT1A6 GARS1 PLCE1 STK10 CEP57L1 SRSF12 APLP1 PAX9 NCKAP5 ATF3 ATP6V0D2 AMER3 DHX40 HIBCH C5orf63 ADK EHD1 RDH12 EXT2 MYO1D CLSPN KLHL42 TAT OSBPL6 CHST2 ANXA2 GCA SEZ6L2 GPR50 CEP164 NAP1L1 KATNIP CYP2U1 CHEK1 UFL1 ANKRD29 NRCAM ARL3 BBS1 TTC8 CAVIN1 SH3GL3 AXL MANF IFRD1 RGS2 SHTN1 PDE6D SPATA18 LRBA TMEM237 BEND6 GOLGA8N MTBP FBN2 PYGL TUBA1B SPA17 DDAH1 TMEM178B POTEI NAP1L3 RNF125 CCNB2 CDCA2 KCNJ8 DIPK2A GINS2 ANXA4 PEG10 TBC1D3D DIS3L PDZD8 ABCA12 ADAM23 DST COA8 CSGALNACT2 DBT KIF23 DYRK3 XRCC2 C18orf54 EXT1 NBPF1 SLC6A9 CCNA2 FRAS1 HJURP DUT S100P PAQR6 GJA3 MRPS27 ODC1 NLN NFE2L3 SPTSSB CENPS CALR FNBP1 ANOS1 BTRC CKAP4 NUP37 NEFL ZNF287 DKK1 FOXM1 MORN2 RARRES1 NEIL3 AURKB FAR1 DUSP1 TUBB2A IFT56 TICRR OTUD6B ESCO2 FYN CBX4 SPIRE1 SLC1A5 CHAF1B TLCD4 KLHL29 CDRT4 LARP6 BCAP29 CCNB1 OXSM SLC7A11 PRPS1 CDC25A SEC11C PSTPIP2 AKAP12 ADGRG6 DCHS2 FER NUP62CL MARCHF10 BLOC1S2 GNG4 KIF3B RBM41 NEK2 TACC3 FNDC1 FKTN TRIM25 TCF19 EIF2S2 PDIA3 TP53TG3F MRPL24 SKA3 UCHL1 SYT14 GPR87 TMEM35B CFAP36 OSBPL10 MTURN ABHD17C MOCOS TYMS GTF2H2C POLH GJB6 MET PSPH POLR3G KIAA0753 CDC25C SCNN1D PCLAF KIF11 ATP2B1 MKI67 MBOAT1 CFAP300 CYTH3 UFM1 CDV3 BEX2 LMLN PPIB CDHR1 CCDC112 RPS6KA1 OGA NAP1L5 SLC2A14 ATP8B1 SMIM10L1 WASHC4 SOWAHB HSPA4L TM4SF1 UGT1A7 IDS OXTR TRIQK MTHFD2 DYNLL1 LACC1 ALDH9A1 SCN9A EPB41L2 SRI GPR27 EVPL UBTD2 MGARP PSORS1C1 NEK1 PCBP3 ABCC9 RPE S100A10 CNTRL CCDC30 DLGAP5 AURKA FER1L6 SOAT1 APBB2 TRIB3 APBB1IP STK32A C2orf15 BRD3OS RPS6KA6 SYTL1 EIF4ENIF1 HEATR3 WRN VPS13B NRK C17orf75 CDKL3 PCNA LMO7 SNX10 DHX57 OXCT1 ELOVL4 IDNK GAS2 PDE4C WDR76 PLEKHA2 SAXO2 ZNF214 METTL8 SNX24 GABRQ HTT NPHP1 COA1 ADGRF1 LRCH2 PSIP1 PRTFDC1 EFR3A CCDC171 CCDC138 UGGT2 GK5 HCN2 STAT4 MYO5A ATG10 IFI44L DYNC2LI1 TXNIP PSD2 CHST13 SPATS2 ANKRD26 PDGFRL POLB TUBB3 LIN52 ABLIM1 SATB2 F12 FKBP1B PMAIP1 TPMT AP1S2 CYFIP2 DESI1 ASPM MAP1A ANKRD18A UBAC1 RUMY2 FADS3 GCSH CEP70 SRD5A1 ABCB8 PTPRD IARS1 TRIM58 EAF2 SLC16A12 DHX29 GDF11 NOD1 LIF OR8G1 INA ST8SIA5 SYBU FAM20B KIZ CDCA7L OTUB2 TRA2B SELENOI NHS CD55 PNPLA4 ERCC6L CCN1 FAM117B DKK3 CMKLR2 COPS3 LRP8 TRMT13 PNMA8A CHRNA5 ATP6V0E2 SH3RF2 GULP1 RAP1GAP2 KIAA0408 C6orf62 ERCC8 KIAA0586 BACE1 TMSB10 PKD2 ALKBH3 HOGA1 RCCD1 ST3GAL1 ZNF268 IFT81 FNTA SLC16A4 RASGEF1A DSCC1 GAPDH MCUR1 FAS MAN1A2 WT1 KRT222 SLC7A1 NT5DC3 MYEF2 SKP2 E2F1 MYBL1 CNOT6 TUSC3 SNPH PCYOX1L ENAM MT1G PNMA2 MYO1B PAK3 USO1 GTF3C4 PRC1 CASP8AP2 DNAJC10 ASNS ARSK CDC6 TARBP1 CNOT10 OPRK1 IL31RA SRR SLC5A1 FLNC SEL1L3 KLHDC9 CEP126 AK3 FZD3 TMSB4X BBS10 CPOX LCA5L HSPA13 FAM111B AHNAK MRPL1 NUBPL SLC4A11 NSMAF ATP13A4 DENND2C ANK2 NBEA SLC22A15 MSTO1 DYNC2H1 SEL1L SESN2 DOCK5 CDC45 SLC44A1 TMX4 FAM174B ANKRD24 ALDH7A1 CARD11 E2F7 FAM149B1 CEP78 FAM161A SLC29A3 GPX8 RWDD3 HYOU1 S100A6 TRIM59 PDE10A DNM1 NTN4 RMI2 YARS1 CBS CHAF1A HMGB2 BTG3 MTFR1 SLC6A20 ABHD18 RSPH3 CREB5 MDM2 P4HTM MDFIC SCCPDH LARP1B DHFR2 EIF2AK4 RRM2 SHCBP1 RALGAPA1 KIF20B SFXN2 TNFRSF11A IRAG2 ESYT1 ZNF334 E2F8 NKAIN2 RAD51AP1 NPTXR VWA5B2 AREG UBE2T KSR2 CD68 GLMN LRRC34 MCF2L2 CPNE7 TMEM52B PREPL GPR180 MUCL3 MRE11 NCAPD3 AMZ2 DTL FBLN5 SLCO5A1 GNPTAB EMB HMGN1 KIF7 KCTD17 EYA4 PCNT SLC7A5 HMGB3 ANO6 MFAP5 MINDY2 CNTN1 GEMIN5 NBDY CELSR3 MICAL2 EXO1 SCML2 DGKA DNAJB11 NMT2 STK33 RRAS SLFN12 SPEF2 CD44 GLE1 GNAQ RTL5 FRK FAT4 TWF1 CFLAR STC2 CCNE2 LDOC1 KLHDC7B MIGA1 PGM2 ADM2 ASAP3 ATP2C1 GOLM2 FAM216A FPGT HSPA12A ADH6 PDIA4 RUVBL1 SRGAP2B RPS27L DZIP1 MYBL2 PRKAG2 ZC3H12B B3GALT5 CHGB RBBP9 SCG5 TENM3 RAB39B UBE2J1 HMMR BLM MSH3 CEP15 ZNF30 CDO1 BCAT1 ARRDC4 EBNA1BP2 ARHGAP11A C12orf75 CDKL2 COBL EEF1A2 ZRANB2 PBK PMS2 MANSC1 NCAPG CITED2 PRSS23 NCAPD2 TPX2 NPHP4 GNG10 KIF24 TUBE1 PLP2 SERPINI1 RUMY1 XPC LPAR3 SERPINB5 SPINK13 POLK LOC124903372 RPP40 OPN3 B4GALT1 TMED2 NCF2 HMGN4 SSB GSDME TRIM36 ARMH4 UPK1B ALOX5 ARHGEF33 PCK2 AGPS ASF1B PRSS16 BAIAP2 ASXL3 ODF2L ZNF620 CENPU ATP2A2 IGDCC4 SLFN5 SPATA7 CCP110 PM20D2 RAD51 RIOX2 BASP1 PRKACB TSNAX PRKG2 SH3KBP1 C19orf33 CALCR ANLN SUSD5 ABCB1 GALNT7 KIF20A MAP2K6 PHF19 NTNG1 TIPIN MKNK2 MFSD11 DENND6A TRPV3 IL20RB MMAA GINS3 SLC16A2 PRMT9 PROM1 PRELID2 INHBE DENND3 SYT1 GPR176 ANKDD1B PAQR9 SHMT2 UBE2E2 ENDOD1 COL4A6 BLMH LAMB4 DDIT3 FAM110C THBD ADA2 FAM149A ULBP1 CCNYL1 LAMB3 TARS1 PHGDH MCUB TMEM154 DIPK1A LACTB CAST POFUT1 ELAPOR2 PLAGL1 IMPDH2 CKAP2 CFAP263 ALDH2 SRRD TCTN1 ALDH3A2 RCN1 TNFRSF10C KIF1A CCSAP TMEM236 NOL9 FAIM LZTFL1 AGA MCM9 ENTPD7 CLTCL1 PAQR4 ANKRD34A SESN3 MAP6 GLT8D1 ARL10 ULBP3 SRXN1 KCNC3 EFCAB7 NUDT11 DYNLT2B NEK11 DEK CAMSAP2 NANOS1 TTC19 G0S2 GTF2H2 C4BPB UTP14A TUBA1C WIPI1 PHF21A PSAT1 PLAC8 STK4 MEIS3 PGBD5 SH3GL2 UCHL3 NALF2 RP2 BTBD10 MYOM2 DNER RMDN1 ST7 WDR72 CHAC1 LPCAT1 C2orf69 MTHFD1L MCOLN3 TXN RBP7 ZBED2 DSE DDIT4 MBIP CASKIN1 RCL1 TNIK ZNF800 SLC26A4 MATCAP2 GMNN SRD5A2 ZNF365 GNL3 ELOVL5 NPPB COXFA4L2 MAP1B IFNAR1 GOLGA8B DPPA2 NVL COQ4 SLC6A4 RCAN2 IFT74 GPRIN1 HSPA5 MAGT1 CDCA8 CDH2 ARL6 PTPN2 AICDA CNOT7 LAT2 SACS NRBP1 BAAT FGF12 BRMS1L TRIM9 TRIM6 ARMCX2 DPY19L2 ADAP2 RCN2 OLA1 WDR31 LAMP3 LEPR NDC80 MACROD2 GFPT1 CR2 EPM2AIP1 STXBP5L MELK MESD ARFGEF3 ZNF185 ENY2 BICC1 FOLR1 BBS9 RTCA NAP1L2 HMGCLL1 MAPK8IP1 PCLO LRRC27 CMC4 CFAP57 MYCBP SYTL4 KIF4A RABGAP1L FERMT2 BTG2

Column: ADVS-11-2307554-s006.xlsx-Table_7-Unnamed_11
Genes (917): NCF2 TUBA1C SEL1L3 WASHC4 DSE NUDT11 CYFIP2 WDR31 ABLIM1 RBBP9 NEK2 KCNC3 NPPB NVL PM20D2 ENAM PDIA4 TTC19 IL20RB OXCT1 SLC25A24 NCR3LG1 HCN2 WDR72 IDNK ZNF334 UBE2T PGBD5 TRA2B CDC45 FAM174B PBK NSMAF SLC6A4 UFM1 MYCBP PROM1 EIF2S2 MDM2 SELENOI KIAA0408 CCNA2 WT1 POLH NKAIN1 HJURP FAM216A HMMR LACC1 YARS1 CDKL3 CEP55 EXT2 PRKAG2 ABCB8 CNTN1 ADA2 TRIM36 KIF20B ARHGEF33 FAM117B LRBA AHNAK C19orf33 DST RSPH3 DYNLL1 TMEM154 PNPLA4 RPP40 RRAS CITED2 CHST13 MUCL3 ADAM22 MKNK2 BLMH CDC25A WDR76 SPATA7 OXSM APBB2 SCN9A CDRT4 UCHL3 DPPA2 RTL5 FZD3 MBIP COPS3 BBS10 PSORS1C1 FGF12 ARMCX2 STAT4 CD68 TMX4 ODC1 TCTN1 CAVIN1 FOCAD CNOT6 CEP57L1 CCNB3 HYOU1 ABCA12 CCNB1 GFPT1 GALNT13 ALDH2 SLCO5A1 RPS27L ENY2 KIAA0753 DMC1 RPS6KA1 CYTH3 CDC25C SLC7A5 KATNIP IMPDH2 DLGAP5 DGKA NCAPD3 HMGN2 FER1L6 GNL3 CENPI ELOVL7 INHBE C5orf63 SKA3 SEC11C LPCAT1 MELK MET CFAP57 POTEI TMEM35B ALDH9A1 NUP37 TAT CPOX EIF1AX NRK MRPL24 AMZ2 GCA S100A10 XPR1 ESYT1 KSR2 NAP1L5 CHRNA5 PLCE1 RUMY1 FKBP1B TRIM9 NALF2 PAK3 ASXL3 SRI LDOC1 CKAP2 RABGAP1L GLE1 APBB1IP MTURN NCAPD2 RCN2 LAMB4 POFUT1 VWA5B2 SYTL1 TLCD4 ODF2L LRRC27 FER GSDME SEZ6L2 MBOAT1 TCF19 ANK2 INA TTC8 SNX24 MORN2 GOLGA8B TRIM58 GDF11 MAGT1 GOLGA8N PLEKHA2 SRR GTF2H2 G0S2 NAP1L1 MMAA EFR3A UGT1A7 BTG2 LZTFL1 ALDH3A2 BACE1 RCCD1 TERF1 CDH2 MCUR1 PDE4C ZRANB2 ATP2B1 CDCA7L PGBD1 MATCAP2 ABCB1 TRIM25 CELSR3 BBS1 MRPL1 PSD2 MYEF2 DIPK1A RAD51AP1 DHX29 CCDC30 PTPRD TICRR CHAF1A ANXA2 MRE11 CASKIN1 RDH12 SESN3 CHAF1B XKR4 DNER TMEM87B SLC7A11 PCNT ATF3 SACS ATP8B1 GTF2H2C NCAPH SLC25A36 FBLN5 FAIM DHX57 SRRD CCNB2 CBS AICDA SNX10 SYT14 EXO1 CHAC1 SCNN1D CD44 ANKRD34A SCG5 POLK RUVBL1 ASF1B PNMA8A ATP13A4 OPRK1 AGPS ANO6 HMGB2 NCAPG EIF2AK4 KIAA0586 TXNIP DENND2C ENTPD7 OSBPL6 FERMT2 EYA4 TRIM59 CDCA8 CFAP263 TM4SF1 RIOX2 SLC6A20 CYB5D1 FADS3 TYMS CPNE7 GAS2 NMT2 LRP8 TMEM178B CFAP300 METTL8 ST8SIA5 MT-CO2 TMSB10 ELOVL5 KCNJ8 SATB2 ANKIB1 MINDY2 FECH SYBU PHGDH S100A6 C17orf75 NBDY NPHP4 PABPC1L CEP78 SRXN1 STK10 WIPI1 SH3KBP1 GPRIN1 COBL NOCT MRAS CCDC138 MT-CO1 TRIB3 UTP14A HMGCLL1 CR2 ASNS OSBPL10 TARBP1 MYO5A MTFR1 GAPDH GULP1 MTHFD2 NANOS1 COA8 DDIT3 NBEA PAX9 UBTD2 GEMIN5 TRIM6 CCDC112 CHEK1 STC2 MDFIC BTBD10 SESN2 FPGT XPC ABCA3 CDCA7 MYOM2 YTHDC2 EXT1 GOLM2 ESCO2 DCHS2 AMER3 CDHR1 SPATA17 AURKA SOAT1 EMB NFE2L3 LRCH2 PRSS23 SLC1A5 B3GALT5 SSB RP2 CCDC171 SPTSSB RCL1 MFSD11 POLR3G EHD1 MCUB AK3 ARL10 GJA3 PHF21A RTCA TARS1 RCN1 XPOT UBAC1 RUMY2 DHX40 PKD2 CCN1 TMED2 LIN52 DNM1 DNAJB11 NCKAP5 BCAP29 GMNN TRMT13 NDC80 KIF1A DYNLT2B IFI44L TMEM237 CCNE2 MTBP DZIP1 ARRDC4 IGDCC4 GJB6 ATP6V0E2 FNDC1 CAST TUBA1B ICA1 ATP2A2 NAP1L3 ST3GAL1 BAAT RAI2 ANOS1 PCYOX1L ARHGAP11A FSTL1 CARD11 LPAR3 EEF1A2 CNOT10 TUBB6 ASAP3 KIZ IL31RA BRD3OS SYTL4 KLHDC7B MESD ZNF268 ELAPOR2 ANKRD18A GINS2 EIF4ENIF1 UCHL1 HMGN4 BAIAP2 PRKACB S100P STK4 FAS PLP2 UPK1B TAF4B KIF11 KIF23 UBE2E2 ENDOD1 SCEL RPAP2 EPM2AIP1 ATP2C1 PDZD8 COXFA4L2 NEIL3 SLC44A1 TMSB4X TUBB3 GABRQ AP1S2 SLC35D4 FRAS1 PMAIP1 SCML2 SERPINB5 WRN RAD51 TUBB2A KIF4A OXTR CDC6 LARP6 SLC1A4 HSPA5 TUSC3 SLC16A12 GPX8 F12 TACC3 CENPS PMS2 PCLAF HMGB3 COA1 IFT74 RMI2 FAM227A CNOT7 GPR87 PRKG2 CEP70 LAMB3 TUBB2B ALOX5 ANKRD29 TSNAX ZNF365 DDAH1 C2orf15 CLTCL1 CMC4 RPS6KA6 SH3RF2 CHST2 NRBP1 MAP6 OGA FRMD6 MRPS27 SPATA18 RWDD3 ALKBH3 SPEF2 UGT1A6 PDE10A COL4A6 SLC5A1 DOCK11 EBNA1BP2 POLB FOLR1 ST7 DDIT4 SMIM10L1 OTUD6B RASGEF1A BTRC RBP7 DESI1 HTT TRPV3 SPA17 PAQR4 ADAM23 FAM161A PLAC8 SOWAHB SRSF12 AASS RAB39B ANKRD26 VPS13B ADK DBT STX8 ARL3 MSH3 CDO1 ASPM PAQR9 PRTFDC1 DHFR2 FAR1 BASP1 HOGA1 DENND3 RNF125 HMGN1 LACTB NUBPL BEX2 DIS3L C4BPB FOXM1 LMLN CLSPN MGARP FYN NTNG1 APLP1 ZW10 BLM E2F1 CENPU GNPTAB SH3GL2 HLA-DOA PRSS16 EFCAB7 MYBL1 TMEM52B SGTB DNAJC10 ULBP1 FAM110C CAMSAP2 ABHD18 DTL E2F8 SLFN5 MT1G UFL1 KIF5C STK33 FNTA PPIB ZNF620 CCSAP CFAP36 RPE XRCC2 EFEMP1 PON2 EVPL NEK11 IFT56 DYNC2LI1 MYO1D MKX KIF7 FAT4 MICAL2 AP3S1 EAF2 NUF2 TUBE1 SRD5A2 ZNF185 GNG10 GLMN PDGFRL TDRKH HSPA12A DKK1 TIPIN ABCC9 CALR CD55 GLT8D1 CCP110 RAP1GAP2 SPIRE1 ANKDD1B CCNYL1 CFLAR PCNA TNFRSF10C BLOC1S2 SHMT2 RALGAPA1 CCDC181 MCM9 CHGB MAPK8IP1 ZBED2 FRK ARFGEF3 TPX2 TMEM14B JMY ZNF30 SAXO2 EPB41L2 C2orf69 OPN3 IDS NTN4 MNMIP1 SKA1 NUP62CL CEP15 DSCC1 SERPINE1 VAPB SLC6A9 IRAG2 PHTF2 PTPN2 GPR27 OLA1 PCTP LEPR E2F7 CCDC191 ZC3H12B NOD1 RARRES1 MYBL2 FAM20B TP53TG3F DKK3 MAN1A2 ADH6 GALNT7 DEK USP44 GNG4 DYRK3 SHCBP1 TMEM236 SNRNP48 KLHDC9 STXBP5L FAM149B1 PSIP1 NUCB2 KIAA1614 VLDLR ADAP2 MTMR7 CSGALNACT2 ATG10 NPTXR ANXA4 CMKLR2 MAP1B STK32A DNA2 SLC16A4 ANKRD24 B4GALT1 TPMT PRELID2 ERCC8 KCTD17 AURKB IFT81 BTG3 FLNC API5 MYO1B HSP90B1 CCDC7 SLC7A1 PRMT9 AKAP12 CDV3 TRIQK THBD MAGOHB CALCR BBS9 ALDH7A1 CREB5 KLHL29 TWSG1 PGM2 PRPS1 HEATR3 RBM41 PAQR6 NPHP1 PSTPIP2 TWF1 NEFL MEIS3 IARS1 ELOVL4 GNAQ IFNAR1 MYLK VAV2 SRD5A1 SLC30A4 C12orf75 FNBP1 CBX4 PSPH DYNC2H1 NT5C2 NOL9 BICC1 LMO7 SLC2A14 GK5 GTF3C4 MFAP5 DOCK5 FBN2 SUSD5 IFRD1 OR8G1 FAM111B PSAT1 SLC7A2 ARSK ADGRF1 PEG10 CDKL2 TENM3 PCK2 ARL6 TNFRSF11A SLC26A4 NRCAM KIF20A FKTN ADM2 DENND6A NEK1 DUSP1 ZNF287 BCAT1 NKAIN2 KIF24 SLFN12 DUT SCCPDH SKP2 IKBIP HSPA13 PDIA3 SNPH SSBP2 SH3GL3 HIBCH SPATS2 KRT222 RMDN1 ADAM9 TNIK BRCC3 PCBP3 MAP2K6 OTUB2 RRM2 DIPK2A SHTN1 BRMS1L GCSH MIGA1 LARP1B SLC22A15 NHS RGS2 DEPDC1 NAP1L2 KLHL42 ABHD17C UGGT2 MKI67 C6orf62 MTCL2 HSPA4L ERCC6L MANF SRGAP2B RCAN2 C18orf54 CCDC34 DPY19L2 ZNF800 ANKEF1 FAM149A PLRG1 SLC4A11 MCF2L2 COQ4 MCOLN3 NLN NT5DC3 MAP1A TBC1D3D CEP164 ULBP3 KIF3B ADGRG6 MSTO1 GPR50 GPR180 GPR176 PCLO CASP8AP2 MANSC1 TRIP13 LAMP3 P4HTM PRC1 ZNF214 DUSP11 AREG PLAGL1 CEP126 CDCA2 PREPL CNTRL MTHFD1L ALDH1L2 SPINK13 LCA5L GINS3 LAT2 CKAP4 SFXN2 PDE6D LRRC34 ATP6V0D2 NMU PNMA2 MACROD2 MOCOS SERPINI1 AXL ARMH4 UBE2J1 CARS1 NIFK SLC16A2 CYP2U1 BEND6 AGA TXN USO1 NBPF1 SEL1L PYGL PHF19 ANLN SLC29A3 LIF SYT1
